Paper: PMC5857574
Gene lists read by software from the paper's tables and supplementary files (Rummagene). Names were converted to human gene symbols, whatever the organism studied; row order is not kept.

Column: fimmu-09-00410.nxml--Unnamed_0
Caption: MHC and the TCR, but co-stimulation in the context of IL-2, IL-4, IL-7, and IL-**1**  Model of T cell subsets by differentiation and phenotypical markersCD45RACD45ROCCR7CD62LCD28CD27IL-7RɑCD95IL2RβCD58CD57
Genes (7): B3GAT1 CCR7 CD27 CD28 CD58 FAS SELL
